Paper: PMC6002424
Gene lists read by software from the paper's tables and supplementary files (Rummagene). Names were converted to human gene symbols, whatever the organism studied; row order is not kept.

Column: 11419_2018_Article_424.nxml--Metabolites
Caption: Chromatograms of AM1**2**  AM1220 metabolites after HLM and fungus C. elegans incubationFungiF1F2F3F4F5F6F7AM1220
Genes (5): F5, F7, F2, F3, ATP5PF
